Paper: PMC8531812
Source: Rummagene, which extracts columns of genes from supplementary tables. Genes are given as human symbols even where the study used another organism, and not in the table's order.

Column: Data_Sheet_1.CSV--GENE; Data_Sheet_4.CSV--Attribute
Caption: Click here for additional data file
Genes (356): MPO UBA3 ISCU ST3GAL6 SSX2IP MAPK6 PLEK AHCY TBC1D10C TRIQK MILR1 PRICKLE1 CELSR2 ARHGEF2 MPC1 PSMA3 S1PR1 NUDT12 MRS2 JMJD6 ANKRD46 PLAU AMD1 ZFP36L2 PTCD3 NCLN PEX11B CREM GTF2IRD2 SPAM1 ANTXR2 SRSF11 ZMYM5 PGS1 RGS19 RBPJ TBCEL CXCL3 VCP MT2A GLDC SERPINC1 UNC50 TCFL5 GSAP HSPA5 COL9A1 PEX1 KLK10 PLEKHM2 MAPK8 PPP1R3B HABP4 ZNF34 TRPC5 DDHD2 SPTLC2 IRF2 NCKAP1L PRPF18 MAPK14 P4HA1 LMO2 TRAF3 GPATCH11 ZNF362 SLC39A12 MIP L3MBTL2 SELPLG RORA KCNJ15 GCDH RRAGD TOP1 PAK1 CCND2 ABHD12 ART3 KAT6B CRAT COG2 ABCB7 SYNGR1 ERAP2 FLOT1 RPS6KA5 CD44 EPHX1 DLG3 PKP2 ENO1 SERPINB1 AGA FAM131A QSOX1 FDX1 MAOA KEAP1 FABP4 NFKBID CD53 GEM MCMBP RAB7B NOAZFP WDR59 PRDX5 MANF ACTN2 MARK2 ACOX2 SLC25A16 ZFYVE1 CCDC88B U2SURP CORO2A GPAT3 TIMELESS ZNF398 FAR1 KAT2B LAPTM5 SAMSN1 PSMG2 UBA6 PBX1 HSPE1 TBC1D14 TMEM50B KLF5 TPM3 POMP CSNK1A1 SPTSSA KHK UPK1A NUP155 CHMP5 SEC61A2 ORM1 MXI1 UBA5 RUBCNL RAB3IP MAML2 STK3 GSR TSEN54 ABCG2 MOB3B CYTH2 IQGAP3 PHYKPL IDH1 CNOT7 HYI CAPG HPGD FBXO33 SLC7A5 PPIG SORD SDHAF4 CTU2 CDK1 RNF135 FOXS1 IL7 PIM1 IFT54 CD2AP SIPA1 DTX3L FHL3 CDKN2AIP FAHD2A PDCL SMAP2 TAF12 LCP1 RLF ATG13 CCDC92 EEF1E1 ARHGEF19 TANC2 SLC6A1 P2RY10 EFNA2 BNIP3 DEDD2 IL1B BPHL COX7A2 BOLA2B PRRC1 ANKRD10 ATP6V1A FAM120B STX2 SAV1 SDCBP ITGB3 DDRGK1 CHIC2 FES MDH2 SGCE ATG12 UBE2L3 SUSD4 PNRC1 CDC42EP3 FGFR2 HNRNPK RPS6KL1 LRRK2 ADAMTSL2 RASL12 IQSEC1 SEC16B FGFRL1 S100A8 TSPAN17 SSBP2 ACSL1 LGALS3BP PPP1R18 FNBP1L TFE3 ARPC5 MARCKS RNF19A PTPN9 USP15 SLC2A8 CCNL1 MYO10 PTPRC SEMA4A PPARA CUTC ARHGAP18 ADAMTS4 TSKU GATB PDSS1 ZNF326 SOD2 NDUFB7 MS4A8 STAT1 NECAP2 ACTN4 SORL1 PBX2 CREBZF FUBP3 EIF4E3 SF3B6 BLTP3B TMED4 SPCS3 HMGXB4 DAGLB ROGDI NSMCE2 SLC13A4 FABP3 IL18R1 PPP2R5E ISCA2 CDC123 CFL1 XPO4 RBM22 TMEM41A BAX RNF187 PPIL2 PSME2 GDI1 RNPC3 CD47 ZNF667 TGM2 CDK18 LRRC41 OAZ2 LPCAT2 PFN1 MMS19 SNTA1 BCL10 STX10 SFN S100A13 AKAP8 PKM GNG7 CRYZ PTPN1 ALCAM PAGR1 ACTR2 CDS2 ANXA2 ARID5A EIF2AK2 PCCB LRRFIP1 ELMO2 CSTB ZC3H12A UBE2Z GTF2B TPT1 FADD GPX3 BMPR1A MRPS17 CYSTM1 PRELID1 LHFPL2 PATZ1 ANKRD22 RAB5C IGFBP3 VDAC1 CHMP2A AMIGO1 TBPL1 FBP2 HMGB2 CHMP4B NMI SREBF1 HM13 CCDC90B MOB3C XPOT NDRG2 TMEM175 DDIT4 IKBKG CAPNS1 MKLN1 LMF1 PRKCD ITPKC LDAF1 TMLHE SDE2 RPS4Y1 PRDX6

Column: Data_Sheet_3.CSV--Hub_genes
Caption: Click here for additional data file
Genes (211): CORO2A IFT54 FABP4 S1PR1 BMPR1A PKM ZNF667 GTF2IRD2 MARCKS SPAM1 FBXO33 NUDT12 SEC61A2 FNBP1L ANKRD10 ST3GAL6 SLC6A1 UPK1A RGS19 CDK1 SLC39A12 HYI IQGAP3 L3MBTL2 AKAP8 ITGB3 ANKRD46 FGFRL1 PPP1R18 SREBF1 CTU2 ARID5A TSEN54 ARHGAP18 FHL3 GNG7 GATB DEDD2 IQSEC1 CDK18 IL1B SDE2 EPHX1 RASL12 UBA5 FAHD2A NFKBID CCDC92 RLF SGCE PRRC1 PPARA FES NOAZFP UNC50 IRF2 LPCAT2 SDHAF4 BCL10 ANTXR2 FDX1 MS4A8 DLG3 RUBCNL STX10 PATZ1 PNRC1 LRRC41 ACOX2 MMS19 MAPK14 CD2AP FGFR2 PGS1 PPIG ARHGEF2 PLEK FABP3 SLC2A8 TANC2 NDRG2 ACSL1 SEC16B PEX11B CDS2 PAGR1 LAPTM5 GEM CDC42EP3 PDCL TSPAN17 MOB3B ALCAM XPO4 BPHL DTX3L LHFPL2 XPOT AGA ZNF398 MRS2 PRKCD RPS6KL1 CREM RNF187 TMEM175 ELMO2 MDH2 MIP PRICKLE1 TRPC5 CREBZF PBX1 DAGLB BLTP3B SIPA1 RRAGD PTPN1 COL9A1 SORL1 ACTN2 SUSD4 ADAMTSL2 GCDH TBPL1 TBCEL PLAU PFN1 COG2 HMGB2 FAM120B PTPRC PAK1 NUP155 CCDC90B AMIGO1 ABCG2 PHYKPL MILR1 GSAP ISCA2 TFE3 ARPC5 RORA LCP1 RNF135 LMF1 HABP4 SYNGR1 MAPK8 TOP1 MOB3C DDHD2 LRRK2 S100A8 ZNF362 SMAP2 ART3 SELPLG TCFL5 TBC1D10C RNF19A SSBP2 U2SURP CAPG CHIC2 SNTA1 NCKAP1L CRYZ SPTLC2 FUBP3 STAT1 RNPC3 SLC7A5 PKP2 ZMYM5 SAMSN1 EEF1E1 ZNF34 MPC1 TMED4 TMEM41A CD53 ARHGEF19 FOXS1 MYO10 GLDC DDRGK1 HMGXB4 NECAP2 TPM3 SRSF11 PCCB SSX2IP STX2 MCMBP CCDC88B MPO KHK ROGDI PEX1 ERAP2 SDCBP ATG13 IDH1 EFNA2 IL18R1 SORD FAR1 CYSTM1 CCND2

Column: Data_Sheet_3.CSV--Hub_genes_1
Caption: Click here for additional data file
Genes (57): LDAF1 PLEKHM2 TIMELESS ACTR2 P4HA1 ABHD12 EIF4E3 RBM22 SF3B6 BAX CHMP4B FLOT1 PTPN9 USP15 MAOA MXI1 UBA3 GPX3 ANKRD22 PTCD3 PSMG2 CDKN2AIP JMJD6 TBC1D14 SLC25A16 PPP1R3B LGALS3BP PBX2 CFL1 ACTN4 SEMA4A IKBKG RAB3IP PRPF18 GPAT3 ITPKC MARK2 KLF5 AHCY NCLN AMD1 PPIL2 CD44 PIM1 MAPK6 RAB5C GDI1 DDIT4 RPS4Y1 CCNL1 FAM131A ENO1 CNOT7 GTF2B PRDX5 ATP6V1A KAT2B

Column: Table_2.XLSX-meta-microarray-SYMBOL
Caption: Click here for additional data file
Genes (1978): EIF4G3 SHH CDC123 ATP2C1 SHF CD58 SLN TMEM184C UBA6 CST6 COG4 PDE7B SIRT2 PTP4A1 NUP85 EMID1 SDCBP LRRFIP1 GTF2H4 KCNE4 MTURN PSEN1 HSF4 GPRC5B RBP3 HAUS4 TGFB1I1 PRR15 IMPG1 NIPBL CORO6 RANBP10 MAP3K6 CSNK1A1 SNTA1 AGPAT3 PCNP DHRS13 AMD1 ZDHHC23 UBA2 EFR3A DFFB TTI2 GPC1 RPL9 CDK20 SERPINB9 NOP53 RPL29 ERAP2 RPS6KA5 ANKRD13A CUL7 NDRG3 RPS27 DUSP3 ITCH YBEY COX11 DAW1 CAPSL CCPG1 POC1B PHYKPL FBXO11 KCTD9 MAL EEF1B2 EIF4A2 RPUSD3 SPTSSA BRMS1L ARHGAP27 KDM6A ORM1 GABRD TBL3 TPRN CELSR2 IKZF5 ZNF398 CDK1 TIMM8A UCP1 ITGA10 PAQR3 BPNT2 ENOSF1 POLR2B UBE2L3 RNF183 C1R CHRNB4 ZNF335 SLC30A6 DNMT3B P2RY14 P2RX5 AURKB TADA2A DDIT4 ZBTB40 EPS15L1 SF3B6 CCDC92 ADAMTSL2 ARID5A UCKL1 RAB19 P2RX7 STAT1 ANKRD29 TMEM14A ZC3H12A C9 PFKFB2 VSIG2 MCMBP S1PR1 FFAR3 VAMP7 SAP30L COPS7B SLA2 AEBP2 USP28 ACBD6 CSF3 HABP4 SIGLEC10 HEPACAM2 NDUFS3 PEDS1 COPS5 PTPMT1 SLC7A6OS DSE FNBP1L CELF1 BMP7 LRP11 FAM3C ABI2 UNC50 CCDC88B TRABD KDM5C ANKRD40 TRAF3 TLE5 SLAMF8 S100A10 SSR3 CIAO2B VAPB RRN3 CROT NDUFC1 HEY1 CACNA2D1 CD3D GPX1 SF3A1 LGALS3BP RGS19 MOCS3 DENR HDGFL3 ABL1 CLASP2 IL7 EPHA2 LZTR1 RPS3 CCR3 PES1 ZNF555 TARS2 CHUK PIGH COL4A1 CDHR2 GNAS RAB35 NDUFAF6 SPIN2A EIF2B1 SKIC8 M6PR PHTF1 ARHGEF19 FKBP1A GOLGA5 CAV2 SLC35A2 UTP11 STT3B CKMT1B POLR3C MRPL9 SMAGP PHYH NUP155 CRYBA4 MMS19 TMED10 NUDT10 RNF187 NCKAP1L RTN4IP1 TRAP1 RP1 SNAPC1 RPL5 SMG5 GPN3 SLC8A1 GMPPA TOPORS VIM FMNL2 RPL30 SLC31A2 TMEM86A PARN ACSS1 PNLIP MID1IP1 CA13 MPO RGSL1 ALG5 LPCAT3 BCDIN3D VCAN SART1 SEZ6L2 UBN2 CEP44 MTMR2 DCAF4 WDR46 KCNQ3 RDM1 ARV1 KCNJ15 HM13 XPNPEP2 ZNF800 CCNH MAOA SFRP4 TANC2 TPT1 PECAM1 TPSB2 PRKAR2A LAPTM5 STX2 ANK3 AP1G1 TRAPPC3 L1CAM EVA1C USP21 CXXC1 ZNF462 COX19 RPS6KB1 WDR59 SDHAF4 RNASE1 FDPS ASS1 MAP9 TK1 CREB3L2 CCDC69 UBQLN1 FUT8 MEIS3 CD38 VPS37A CLGN DLD CYB5R4 MANF RNF135 HERPUD2 UPK1A TNC GPD1L RTF1 TNRC6B MDH2 IBSP DHCR7 ZNF362 IKZF3 ANKRD22 MAPK14 RENBP KLHL29 EEF1AKMT3 EIF3E JMJD6 ADCY1 RPS6KA4 EVC2 NUDT12 GSPT2 FER WASHC3 BAG6 ZNF326 STOML2 SDE2 PCSK7 PARL SEC61A2 POFUT2 TERF2 DUS1L BCAS3 RUBCNL PIP4K2C SPINT1 TPP1 MED17 CACNG2 COPA COL17A1 FAM171B ERGIC2 CAMKMT NDOR1 CDS2 PRKACB OMG GRAMD4 DHRS9 GRM7 AIMP2 VKORC1 FASTKD4 ASB8 CCDC102A CMKLR2 FGFRL1 POU5F1 YWHAE PARP8 GPR68 HOXC6 ALS2CL CCL14 SLC6A1 VPS4B CCNC HAS3 PRPF6 PLVAP DPAGT1 RITA1 CLDN5 PBX1 NDUFAF8 SIRPG ANXA2 TMEM35A FAM131A ATF1 PRP4K CDT1 NCOR1 OSBPL11 OXR1 APOC4 CTDSPL2 CUTC GNB5 TBC1D14 ARHGAP18 ADH1C PPP1R18 CASR HINT3 MIA2 DHX29 TRRAP TNMD HNRNPDL CYB561 RBPJ APOB SIPA1 APOA5 GHR SEC62 TENM3 IFT52 AKR1C4 GEM AHCTF1 CDADC1 MCEE SARS2 MPC1 MITD1 SYNGR1 GALNT1 SERF2 PRRT1 NCBP2 CSTB CLP1 CTSW AP5Z1 GPR137 TMOD3 THTPA PAK1IP1 RABGAP1L AQP5 NAA15 PNMA2 DEF8 WDR5 CACNA1D TRB ZCRB1 PTPRG ZNF771 PDLIM3 POFUT3 KCNB2 UBE2G1 RGS3 TMOD4 NUDT22 MOB3B CCDC86 ISCU CDC42EP3 TLNRD1 CYP20A1 TBCEL SPRYD7 FOXA3 AP1M2 RMND1 MUC15 DCTN2 CLDN19 DDX56 PLPP2 KEAP1 BTF3L4 TUBB4A PRR5L PSMD10 PELI1 TRA CLIC4 BTD WDR81 CHN2 RCVRN RAPGEF1 BNIP3 GJD2 DVL1 BPHL PKP2 MRPL51 DPP6 TMEM208 DAGLB S100A13 NAP1L1 FOXL2 DDX10 DDC PIGR TXNDC5 TASP1 KIF5C ACAN FAR2 KRT4 PLAU CHRM3 MC2R NOL7 SSBP2 SNX15 ATP6AP2 MAGED1 ADNP XPO4 GPAT4 ATP1B2 HS3ST5 CXCL3 FBXL15 SF3B1 FANCM DBT OTC PRELID1 FLCN NOB1 GMPS NOAZFP PRPF18 PDHX WBP2 CMC4 TRPC3 CSDE1 IRF2 THAP9 AMMECR1L IWS1 EMP3 CLTB TMEM179B CTSL MOB3C L2HGDH HUWE1 TCTA BICDL2 DUT VIPAS39 ATP2A1 BACE1 MYF6 TMEM265 TMED7 TMEM9B DTNA SLC28A3 SLC6A4 PRND SUPT20H SSX2IP MAPKAP1 JPT1 HGD TCEANC2 NCOA7 JAM3 TMBIM1 PKP3 FOXS1 LIN7B SHROOM3 HYI CDH3 ATAD2B CDC42EP1 TAMALIN FRA10AC1 MRPL14 FAM32A SH2D1A BTN1A1 QSOX1 PFN1 FGR SCOC FLNB RBM25 PTGDR2 ERLN CDCA3 CEP120 BEX2 RAB5C CCL22 ST3GAL6 PAX6 TSPAN7 CHMP1B PEX1 PNPO AGER NDUFS1 H2AC25 VEZT SBDS SPAM1 CFI MRPL37 PDYN WWOX SEC63 DSC2 FLAD1 CDK11B IQSEC1 ZMYM5 KAT6B PHLDA2 UACA MTHFD1L PLP1 SAXO4 NEK6 DTX3L PPM1B CWC15 CLTC CSH2 ATL2 GDF7 GNG12 NBN TMEM214 IGSF8 VPS28 TRIT1 MYBPC1 EIF3A ADAMTS1 LNPK VPS51 HERC2 RPS6KL1 TMEM50B ZNF34 CARS1 COL3A1 ATP6V0A2 SLC9A6 CDK13 LPCAT2 COL11A1 MORF4L2 GTF2E2 ABHD11 GUCY2D RBM22 ALAS2 FGFR2 FGD4 TAFA5 ITGAE TIMM10 H2BC21 NDUFA8 SMU1 POP7 ANTXR2 FBXW5 MUTYH MTG1 UMPS RBM34 MYH10 DGKZ ALKBH4 SLC38A7 TTC7A RBM24 ATN1 EPB41L4A SPCS3 GRK1 FDX1 ACP2 RPS12 XIAP GFUS SNX11 AHCYL2 SREBF1 PARVB SPATA20 RNF166 RAPGEF3 H3-3A KLC1 P2RY10 INSR MYO10 TMEM175 PIDD1 PNMA1 TRAK2 GMPR2 ERBB3 ATF3 TJP2 AGTR2 ORC5 VLDLR PSMA3 PRDX6 CD81 CD53 THEM4 HMGCS2 SLC25A19 PARP11 GBE1 SMC4 EIF3G BLTP3B METTL13 BAG4 CCDC8 GSTK1 DGAT2 TEPSIN S100A4 DEDD2 SAV1 SLC2A2 BMPR1B TTC4 TJAP1 TMED6 DUSP26 VPS26B KATNB1 NUBP1 LMF1 SRSF1 LIG1 AK2 DUSP23 TOP1 EIF1 SNAPC2 WSB1 CD47 FBXW11 AVPI1 DTX1 CDC42BPG CINP ORC6 TBC1D10C ARHGEF40 TROAP FES RCN3 MAGT1 CAPNS1 IL17A OTULINL LAS1L ZNF692 CAMKK1 AIF1 SYNGR2 SLC35A5 ACAP1 SMTNL2 TSPAN19 SELENOK METTL5 SLC25A34 SGCE RBP4 TSEN54 FMO5 NARF ACSM1 HRAS TFPI TIMELESS E2F4 MTCH1 FPGS PRRG2 APBB2 SLC29A2 CDK18 RTCB PCSK1N ASMT EIF4E3 MEIS1 GRPEL2 HSPA5 PTRHD1 SAFB2 FBXW4 NUP42 FUBP1 PLPPR2 RMDN3 CCHCR1 C4A ADCY4 GTSE1 HDAC2 MRPS11 POLA1 VDAC1 KRT25 SQLE VPS26A ITFG2 ANK1 RBM39 ZNF470 MRPS17 PSENEN TMEM127 MAP1LC3C CD2AP CNTN1 GFAP CPOX AMIGO2 CENPF SLAMF9 LAPTM4B EIF4E2 CPSF1 ADRB2 UTS2R CMC2 GRAP KRT76 KIF2A ZER1 CCDC90B BMPR1A LCP1 SSTR2 PLEK ARIH1 YWHAH MOGAT1 SLC25A16 PPCS RHOF RHOC KHK RBM28 CSF2RB ATXN7L1 LDLR LGALS2 TCAF1 ARHGDIA APAF1 VIRMA LIX1 MRPL15 OSBPL7 IL18R1 FAM193B GNPAT VEGFC TPR SVOPL MAT2B EPYC RORA AKAP8L AQP11 WASF1 FAM120B MTO1 HPGD TOLLIP ATG13 CYP11B1 BCL10 MTRF1L CRAT TBC1D22A VAMP3 ACTN4 S100A14 TMEM237 COXFA4L2 KLF11 MBD1 TPM3 CMTM6 ABLIM3 DDX25 TEX264 HECTD3 RECQL4 ACBD4 FAM162B GGT1 APCDD1 RAB7B IK GJA1 TAF7 UBL3 TRIQK MBNL3 ZMYM1 MAML2 COG2 SYNE1 SPP2 CCDC43 LMBRD1 DNAJC19 NIF3L1 GLE1 UBE2D4 ARPC1A THBS3 DYM FBP2 CADM1 PCED1A ATAD1 XRRA1 ASIP CHMP6 ACOX2 NLE1 ANKRD10 UROD TMA7 TM4SF18 CDH23 PLXNA4 SIGIRR CHIC2 HMOX1 SMAP2 DCP1B NGF UFD1 GLMN TJP3 JUP CD320 SLC46A1 MRPL44 DPCD PABPC1 SPTLC2 SHKBP1 TMEM88 SH3BP5L CPEB4 NME3 ELL2 UBE2Z KIAA2013 FAU ARMC8 CHFR HTR1B KCTD18 GSAP FLOT1 EEF2KMT APOE AMH LDAF1 PRM1 NUDT4 RPL27A TCEA2 TARS1 CPSF2 YTHDC1 POLD3 GAS2L1 TBCC TBCA LAMA4 CLEC6A ETFRF1 FANCL TRIP10 GPRIN2 MIIP PIK3C3 PATZ1 SNW1 CORO2A POLR2C APOLD1 GPR61 ANKRD46 EIF2AK2 IGSF10 MRPL3 PPP2R5C EPN1 CREM SDAD1 ZC2HC1A CYTH2 ITGAV LRCH4 CDKN1C MICAL1 MARK1 GLS HDDC2 AP3M1 SLC2A8 PTCD3 SAP130 SERPINB1 TYR GPD1 ACSL1 CLASRP SERPINF1 CRTC1 STRADA EFNA5 IFRD2 AMELY SH2D3A POMP TIMD4 TBC1D20 RINT1 SUCLA2 KIF23 MMRN1 ZNRF1 ITGB3BP PACSIN2 SLC51B CLDN18 USP33 PLEKHB1 KDF1 LYPLA2 SORBS2 LGALS9 U2SURP NMI KLF5 BOLA2B PFDN6 PCOLCE DLK2 PRKCD PIGF MBIP FICD TSC22D1 AFP CD19 N4BP3 CCNL1 PPP2R5E ZNF79 CHMP5 GDI1 MRPS18A FGFR3 MED15 TMEM97 COL1A1 MRPS27 ZFYVE26 KLK10 GSR ANKRD50 ANKHD1 DAXX CAMSAP1 SMIM7 IFRD1 LRRK2 API5 WARS1 IKBKG MYLK EIF2AK1 RTN1 PPIL2 SLC43A2 TPPP PKM SORD APOOL SREK1 PBX2 PTPN9 COX7A2 MTMR9 TEX30 FOXN3 ZFP36L2 PTPN13 MOG ZP2 RNASE6 GPX3 RTTN GTF2B SEC22B L3MBTL2 DHRSX TMEM216 WDR20 SOST TINAG RSAD1 EMC6 ARHGEF25 MIP NKIRAS2 EPHX1 RANBP2 MED4 ATP6V1A FAHD2A GPANK1 SPON1 INTS11 TMEM160 EPS8L3 AKAP8 BMP15 GALNT17 PRPF31 PMPCA ATP2A2 NDUFA10 IGFLR1 ALDH1L2 IL1B STMN2 THOC1 LIPC LHFPL2 HSD17B10 GCDH DNAJC24 ADAT1 QRICH1 AKIRIN1 DHDH PPP6R3 GPAT3 CHST1 ACADL MEST PAGR1 SLC25A51 PLEK2 RPL39 HMGXB4 ALAD PPP3CB DHX32 CD52 DDX20 SCMH1 SUCLG2 UBFD1 HAS1 PDIA5 DOP1A SLC44A2 REEP4 ANKRD17 USP53 AP2S1 PRCP NUDT5 SNAP25 SLC35H1 ENPEP NUP43 EBNA1BP2 STT3A SEPHS2 TST TENT2 MYADML2 PGS1 AMIGO1 ITIH2 RPA2 DNAJC14 ZBED8 OSBPL9 DDX47 ACP5 SEMA6D NECAP2 SLC38A5 FDFT1 LZTFL1 LGMN EHMT1 DNAJB9 TPST1 CAVIN2 CHIA LHCGR DNAJB5 UBA3 GIMAP6 RAB2A SURF6 TFE3 CHRM4 RSL24D1 CDIP1 MYL11 ALDH18A1 CNGA1 HDAC11 MLEC TOX4 PTPN23 CYSTM1 CHRNB1 ARFIP2 GTF2IRD2 ART3 RPL24 RNPC3 CTBP1 PALLD ZFYVE1 AP3B1 PIGT SERBP1 ISLR FABP5 MAP2 GLRB PPP4R2 PNMT COA3 COPB2 NME4 PITPNB PTPRN ZNF521 CYP39A1 ISCA2 FSHB PANK4 EEF1E1 PF4 DHX15 CFL1 PDLIM7 ABHD1 UBXN2A RHEB PPP6C CEP41 BMPR2 TCAF2 WDR33 PTPN18 ABCB7 PERM1 SUCLG1 ALOX15B RGS16 STK3 ITGB3 KCNK5 SETDB1 LMO2 EOGT NDUFS6 ATP5MG RAB3IP DSTN GORAB CTU2 SAMSN1 MTCH2 FOXP4 LRRC41 PAXIP1 SGK3 RABGGTA USP15 MYCBP2 WDTC1 DLG3 MTERF3 CXCL10 ASCC1 PRICKLE1 SEC23IP NPM3 TLN2 XPOT CA4 FEN1 LRP12 NOP14 RNASEH1 LTA PARK7 ADTRP PRKRA MAT1A ATP5F1A MIA3 NUP58 KHDRBS1 ARHGEF2 MAGI3 DDO MYOG UCHL5 TGFB3 NDEL1 THBS1 DGCR6L OAZ2 SORL1 LDOC1 TXNDC17 SNRPB FAM120A STX1B STAU1 ACO2 PLEKHM2 PNISR EIF3D MAP4 SYT11 MSTN MGAT5B NADK CCAR2 G6PC1 ATP5IF1 ODF2L RAB11FIP5 DEFB4A ITPR1 SLC22A5 GTF2F2 TOR1AIP1 TFB2M DPYD USO1 TTC32 MAPK8 SSR1 TXNDC11 HAUS8 SUSD4 UBA5 FGF1 NEFL PSMC3 RDH14 ITGA7 MT2A TMEM67 DRG1 ASPSCR1 SST TMEM242 EHD2 NAP1L5 PTPRC RAB37 PRKACA AGPAT4 PHETA2 GJB2 MAPK6 PCBP3 RGCC TRMT61A HNRNPAB RLF HSF1 CABP2 SRGAP1 ZNF667 GYS2 ZNF292 RASL12 TFRC MYL1 COL9A1 ZNF574 ERCC1 ELP2 KPNA3 PROP1 RPS17 SMIM20 TULP3 RACK1 NSMCE2 KCTD11 NPR3 ALPK2 CLASP1 CORO1B TSPYL4 ROGDI GID4 IRAG1 SEMA4A PRRC1 CACNA1A BANP PAK1 SGO2 FXR1 CNOT7 ZNF48 GADD45GIP1 SFXN5 ALG6 SELENOP SYNRG PPT1 SERF1A MILR1 MMP19 JCHAIN TPGS2 DYNC1LI1 RRAGD CAMK2G RFLNA CHRM5 HNRNPC GPX7 LGI4 HEMK1 SLC68A1 LRPAP1 TRAPPC4 CFAP36 KLHDC2 SLC15A1 TECTB CFAP126 SLAMF1 DUSP14 TAF1A ADCYAP1R1 ABHD17A NDUFB7 DYSF GDF9 HGF RARRES2 FAM221A CYP2U1 ESYT1 PPT2 CCL8 RNF181 TGM2 TMEM41A CLXN PPP1R3B SLC9A3 SSB NUP88 NUCB2 MTMR11 ACSM2B HOXD10 FN1 ALKBH8 CCDC14 URB1 PDK4 ABCD1 ALCAM AURKA VAC14 TSKU C1QA TTR CIBAR1 EFEMP1 ELMOD2 CRIP2 LAMB2 DNAJC18 JKAMP SP140 FCGR1A SFTA2 RHNO1 ZNF569 ABHD12 TRIM9 GNMT PALS1 RBMX DOK2 ADAMTS4 NXPH2 UFC1 GINM1 MRPS30 ROM1 HSPA9 SYCP3 MS4A8 ESS2 HNRNPK TAF6 NR0B1 DSEL SEC23A KIF3B MYO1B ADCY7 GLDC TCFL5 MARK2 EPCAM GSDMC KIR2DS1 HOXA5 MBLAC2 APOL3 CTSF LRRC51 ELOF1 MUL1 ALG12 TBL2 PAMR1 TMEM81 FABP4 ADSL PNRC1 ITGA5 DRC11 FAR1 ATAT1 RHBDD2 EIF3K SLC27A1 AKAP10 RPS20 NEK3 CD44 NUMB PKIG TREX1 SLC7A5 ADAM12 PKLR TYRP1 IDH1 TARBP2 ARL4C NXPH1 ATP6V0A1 GSK3B STAG3 NR2F1 CREBZF STX10 DOCK11 PSME2 IGFBP3 CYP17A1 ICA1 TM9SF4 KCNN4 GOLPH3 GAB1 TMLHE ZMAT5 ATP6V1F ELF2 CHST9 EXOSC1 RPS15A CLDN2 HMGN2 RARS1 CDC37 VEGFA BTK BEX5 RASGEF1A BAX MIMS2 HYAL2 ACTR10 GTPBP10 MXI1 GLB1 ATG12 ADSS1 XRCC3 TAF12 YRDC ARL4A SRPRB NR2F2 PLA2R1 MED22 FABP3 HSPA2 TMED4 ZC3H11A NAGK PHF12 TM9SF2 SPTSSB ROCK2 XRCC5 CFDP1 ADGRG7 TMOD1 ELMO2 GATAD2A SFPQ RBMS2 BLOC1S6 CYFIP1 RFX2 KLK4 KIFBP CDC73 GH1 NLRP5 DARS1 ZNF341 SH3GL2 SUGP1 XAB2 AGA PKD2 PDRG1 KIF2C DDHD2 CEPT1 RARRES1 MELK MYSM1 DCAF8 RSRC1 SLC13A4 VCP GALE NID2 H1-0 ADPRS ADH6 PDSS1 GEMIN4 S100A8 TMC6 MARCKS SQSTM1 KAT2B MOSPD1 CAVIN3 TADA3 CHTOP HTR1F NDUFB10 NCAPD2 RANBP9 FUBP3 KIFC1 MADD RPL26 DRD5 GSTA4 RBM10 DQX1 TIMM9 ABCG2 IFT54 TFB1M NPFF NPDC1 TRAPPC1 FOCAD PLG MCAT ENTPD3 RAP1A DMBT1 DLX4 ZCCHC8 FZD4 UBE2E2 PEX11B VWCE CAPG DTYMK GRTP1 PPP5C TMEM11 ITPKC POU2F1 CR2 CLDN16 PAXBP1 MGST2 HMGB2 TEX261 SYT4 HMGCL CCND2 IQGAP3 NDUFAB1 PYCR2 EXOC7 CAD SFN LACTB2 ZNF354A RAC1 SMPD1 GRAMD1A ADCK1 PUM3 GNG7 DDIT4L USH1C FAM50A PSMG2 TNPO3 TRPM3 YTHDF1 POLR3F DTNBP1 ZMIZ2 RBM47 GGT7 RNF130 PLTP RHAG STAMBP SPTY2D1 ADH5 ATAD3A FBXL4 ZBTB44 SRSF11 PPIG RNF19A NDRG2 MKLN1 CST3 MCM6 TRMT1 B4GALT1 SLC16A13 KLK1 SLC25A11 SSBP4 CD4 PSMA5 CRYAA FARS2 DDRGK1 SERPINC1 TDRD3 MR1 NFKBID NCLN AK1 PON2 PCOLCE2 AVPR1A KDR CD7 GIMAP7 NFIB KIF21A RPSA TM7SF2 MME TRIP12 HID1 MAOB SLC25A12 CELF4 SPOCK2 OGT STK40 DCAF17 TMEM128 TKFC FOXP2 SNURF DICER1 GTF2E1 P2RY1 ANXA5 CYRIB HSPE1 EFNA2 GLG1 RSRP1 FADD ARPC5 TIMP2 SOD2 DGKD CHMP4B DKK3 MERTK NFIC GALNT18 CHD4 SDSL PTPN1 GRWD1 MRPS14 USP14 MED18 TSPAN17 DYNC1LI2 DHX34 PRPF40A CDKN2AIP TRAPPC2 DCK PPARA EDN2 NSRP1 CRIM1 ZBTB21 ERGIC3 RPS4Y1 ZC3H7A CXCL14 CRYZ BTG3 ASF1B TMEM63B RNF111 FHL3 SYT17 SVIL GMEB1 EPSTI1 GTPBP3 LRFN3 IGFBP2 AHCY TH ACTR2 SYBU TRAF7 NR1D1 GPATCH11 TUT1 TRIM28 SREBF2 ASCC2 NEDD8 ASB7 PCCB TMEM38A POP4 RNF13 CCL3 PRDX5 TBPL1 HP1BP3 MED9 SH3GLB2 SELPLG COX15 FBXO9 ENO1 PRR3 PIM1 TUBA4A TCF7L2 CXCL2 PLPBP RGS10 RAB15 BRMS1 PCDH1 KLHL36 HKDC1 AGPS CDH1 PHF6 TRIP4 SNU13 HTR2A GRAMD1C CNIH4 FUS NOS3 SLC71A2 MRS2 STAC3 P4HA1 SERPINF2 ASCC3 SGF29 CACNA1B METTL1 LARP7 KRT79 TRIB2 KPNA7 PDE6D TRD RAB3GAP2 FYN RPRD2 IVNS1ABP NOA1 KANSL3 GOLPH3L GATA4 METAP1D ALDH5A1 ACTN2 SLC39A12 WDR70 CHMP2A SCPEP1 MPRIP TRPC5 CRYGD PTHLH ALDH7A1 DNAJC5 SPOP GOSR1 MCOLN3 HRG OSR2 LTBP2 AGPAT5 AP4M1 MAGED4B NAT14 ZNF821 RWDD3 PGAP1 TIMM23 TNFRSF1B FBXO33 FANCG GATB QRFP IGF2R MACROD1 JAG1 SEC16B PTPRH PDCL MRPS7 NUS1 ARHGEF15 RANBP1 ST3GAL5

Column: Data_Sheet_2.CSV--name; Data_Sheet_2.CSV--shared_name
Caption: Click here for additional data file
Genes (176): IKBKG FDX1 TRAF3 SERPINB1 SREBF1 CORO2A SSBP2 PPP2R5E DDIT4 IDH1 ATG13 VCP COX7A2 FADD UBA5 CYSTM1 COL9A1 PKM CFL1 CAPG PRDX5 QSOX1 TIMELESS IGFBP3 P4HA1 POMP SOD2 RAB7B ISCU MOB3B MMS19 DEDD2 S100A8 CDC42EP3 TMLHE RNF19A ORM1 EIF2AK2 IL1B FLOT1 BMPR1A IQGAP3 MPO SRSF11 LRRFIP1 IRF2 RRAGD PBX1 CHMP2A PRICKLE1 RBPJ SLC2A8 SEC61A2 TAF12 ACTN4 DLG3 PPP1R3B LGALS3BP SNTA1 RPS6KA5 HSPE1 ARPC5 SF3B6 ZC3H12A PSMA3 XPOT PTPN9 HSPA5 CRAT OAZ2 TGM2 LMO2 FABP3 CAPNS1 MXI1 PLEK PPARA PPIG MAML2 ITGB3 SERPINC1 PTPRC MAPK8 BNIP3 ZFYVE1 RAB5C BLTP3B ANKRD46 AMD1 PRDX6 NECAP2 CHMP4B LDAF1 SAMSN1 RASL12 TBPL1 NDUFB7 TBC1D14 RPS6KL1 USP15 SFN MDH2 CD2AP VDAC1 GNG7 PAK1 SSX2IP FABP4 PTPN1 SPAM1 MANF PSMG2 RBM22 ENO1 KAT2B S1PR1 UBA3 KEAP1 NFKBID ALCAM PFN1 ISCA2 CD47 PRKCD STAT1 TPM1 ANKRD10 PRELID1 CD44 U2SURP RAB3IP CD53 SGCE CSNK1A1 P2RY10 MAPK6 GSR CDK18 SORD CCND2 HMGB2 IL7 UBA6 LHFPL2 PDCL SPCS3 GPATCH11 LCP1 KCNJ15 LRRK2 RNPC3 MARK2 LMF1 FNBP1L ACSL1 RPS4Y1 ACTR2 NCKAP1L UBE2L3 PCCB MAPK14 PSME2 MYO10 LAPTM5 AGA SDCBP KAT6B IFT54 UBE2Z XPO4 NUP155 CDK1 PLAU CHMP5 TOP1 PRPF18
